Paper: PMC11127334
Gene lists read by software from the paper's tables and supplementary files (Rummagene). Names were converted to human gene symbols, whatever the organism studied; row order is not kept.

Column: 13098_2024_1297_MOESM1_ESM.docx-6-Name_of_chemokine
Genes (18): CCL14 CCL4 XCL2 CCL18 CCL7 CCL13 CCL3 CCL5 CCL1 CCL17 CCL8 CCL19 XCL1 CCL20 CCL2 CCL15 CCL16 CCL11

Column: 13098_2024_1297_MOESM1_ESM.docx-7-CCL21
Genes (21): CXCL12 CCL24 CCL26 CCL22 CXCL14 CXCL3 CCL27 CXCL13 CCL23 PF4 CXCL11 CXCL2 CXCL1 PPBP CCL28 CXCL8 CCL25 CXCL5 CXCL10 CXCL6 CXCL9

Column: 13098_2024_1297_MOESM1_ESM.docx-9-Receptors_of_Chemokine
Genes (18): CXCR4 CCR2 CCR3 CXCR6 CCR5 CX3CR1 CCR6 CCR8 XCR1 CCR9 CCR1 CCR4 CXCR5 CXCR2 CCR7 CXCR3 CXCR1 CCR10

Column: 13098_2024_1297_MOESM1_ESM.docx-12-Chemokines
Genes (10): CCL15 CCL19 CCL2 CCL22 CCL21 CCL23 CCL8 CCL13 CCL25 CCL27

Column: 13098_2024_1297_MOESM1_ESM.docx-13-Chemokines
Genes (10): CXCL5 CXCL11 CXCL13 CXCL10 CXCL6 CXCL8 CXCL9 CXCL2 CXCL16 CX3CL1
